Paper: PMC4662485
Source: Rummagene, which extracts columns of genes from supplementary tables. Genes are given as human symbols even where the study used another organism, and not in the table's order.

Column: oncotarget-06-19204-s002.xlsx-Hoja1-Supplementary_Table_1_Monoclonal_antibody_reagents_used_for_the_immunophenotypic_characterization_of_blastic_plasmacytoid_dendritic_cell_neoplasms
Caption: using multicolor [3, 4, 6–8, 11] combinations of a large panel of monoclonal antibodies (**Supplementary Table 1**)
Genes (13): ANPEP, CD14, CD19, CD2, CD22, CD4, CD5, CD7, CD8A, CD9, CR2, FUT4, MME

Column: oncotarget-06-19204-s002.xlsx-Hoja1-Unnamed_4
Caption: using multicolor [3, 4, 6–8, 11] combinations of a large panel of monoclonal antibodies (**Supplementary Table 1**)
Genes (23): B3GAT1, CD24, CD28, CD33, CD34, CD36, CD38, CD40, CD44, CD55, CD58, CD59, CD63, CR1, FCER2, FCGR1A, ICAM1, ITGA2B, ITGB1, ITGB3, NCAM1, PTPRC, SELL

Column: oncotarget-06-19204-s002.xlsx-Hoja1-Unnamed_8
Caption: using multicolor [3, 4, 6–8, 11] combinations of a large panel of monoclonal antibodies (**Supplementary Table 1**)
Genes (31): CCR5, CCR7, CD40LG, CD69, CD72, CD80, CD83, CD86, CD99, CEACAM8, CSF2RA, CTLA4, CXCR1, CXCR4, ENPP3, FLT3, IL2RB, IL3RA, IL6R, IL7R, ITGAE, KIT, KLRB1, KLRD1, PLAUR, PROM1, SDC1, TFRC, THBD, THY1, VCAM1

Column: oncotarget-06-19204-s003.xlsx-Hoja1-Unnamed_1
Caption: Other immunophenotypic markers which showed different patterns of expression on pDC blast cells included (**Supplementary Table 2**)
Genes (50): ANPEP, CCR5, CCR7, CD2, CD22, CD33, CD34, CD36, CD38, CD4, CD40, CD44, CD5, CD55, CD58, CD59, CD63, CD7, CD83, CD86, CD9, CD99, CLEC4C, CR1, CSF2RA, CSPG4, CXCR1, CXCR4, FCGR1A, FLT3, FUT4, HLA-DPB1, ICAM1, IL2RB, IL3RA, IL6R, ITGAE, ITGB1, KIT, LAMP3, MME, NCAM1, NRP1, PLAUR, PTPRC, SELL, SELPLG, TFRC, THBD, VCAM1
